Paper: PMC8247879
Gene lists read by software from the paper's tables and supplementary files (Rummagene). Names were converted to human gene symbols, whatever the organism studied; row order is not kept.

Column: HUMU-42-346.nxml--Gene; HUMU-42-346-s001.docx-1-Gene
Caption: impacts, and are responsible for the missing heritability in undiagnosed cases (Maroilley & Tarailo‐Graovac, **2**)  Simulated scenarios for noncoding SNVs and indels; CNVs, MEIs, and STRs; and variants in the dark genomeABCA4PEX10APCMMACHCBBS9SLC2A1HEXASLC17A5IKBKGGLSDMDSMN2CFC1MAFRPGR
Genes (10): ABCD1, CFTR, INPP5E, JAK1, MALT1, MECP2, MSH2, SLC6A8, SRY, WAS
